Paper: PMC8649328
Source: Rummagene, which extracts columns of genes from supplementary tables. Genes are given as human symbols even where the study used another organism, and not in the table's order.

Column: JCLA-35-e24065.nxml--Gene_names
Caption: the FOLR3 target is Pemetrexed. The drug targeting the TCN1 target is Cyanocobalamin (Table **4**)  Drug‐gene interaction analysis of MCODE genesMMP8LTFORM2FOLR3TCN1
Genes (30): ALOX15, ARG1, BPI, CCR3, CES1, CMPK2, CRISP3, FGF13, FHIT, FOLR3, FXYD1, HMOX1, HROB, IFI44L, IFI6, IFIT3, ISG15, KCNH2, MMP8, NDFIP2, OAS3, PDK4, PMP22, SLC45A3, SPNS3, SYNGAP1, TMTC1, TNNT1, TREML4, VSIG4

Column: JCLA-35-e24065.nxml--Unnamed_2
Caption: the FOLR3 target is Pemetrexed. The drug targeting the TCN1 target is Cyanocobalamin (Table **4**)  Drug‐gene interaction analysis of MCODE genesMMP8LTFORM2FOLR3TCN1
Genes (30): ARL11, ARMC12, BIRC5, BMP2, CENPM, COL9A2, CPA3, CYSLTR2, DMRTC2, EXOG, FKBP5, FZD3, GATA1, GCSAML, HDC, HERC5, IL1R2, IL6, LCN2, LTF, LY6E, MS4A4A, MT1G, NEU4, ORM2, PGLYRP1, SDK1, SEMA7A, TMEM176B, TNFRSF17

Column: JCLA-35-e24065.nxml--Unnamed_3
Caption: the FOLR3 target is Pemetrexed. The drug targeting the TCN1 target is Cyanocobalamin (Table **4**)  Drug‐gene interaction analysis of MCODE genesMMP8LTFORM2FOLR3TCN1
Genes (28): ADORA3, ADTRP, BEND7, BMX, FGFR2, GATA2, GINS3, HBA2, IFI44, IL18R1, KNL1, LGALS12, LIN7B, MMP9, NRARP, NSUN7, OLFM4, PI3, PLAAT5, SAP30, SCAMP5, ST6GALNAC3, STK33, TMEM135, TMEM176A, TOB1, XAF1, ZNF608

Column: JCLA-35-e24065.nxml--Unnamed_4
Caption: the FOLR3 target is Pemetrexed. The drug targeting the TCN1 target is Cyanocobalamin (Table **4**)  Drug‐gene interaction analysis of MCODE genesMMP8LTFORM2FOLR3TCN1
Genes (31): ABCA13, ARHGEF40, CAMP, CCIN, COL17A1, DEFA4, E2F2, FCER1A, FFAR3, FRRS1, GAREM2, GBP1, GPR141, GRHL1, KBTBD7, MICA, MX1, MYBL2, NPIPB11, OAS1, OAS2, PTGER3, RPGRIP1, RRM2, SELENOP, SIK1, SLC16A14, SOCS2, SPATS2L, TK1, TNS1

Column: JCLA-35-e24065.nxml--Unnamed_5
Caption: the FOLR3 target is Pemetrexed. The drug targeting the TCN1 target is Cyanocobalamin (Table **4**)  Drug‐gene interaction analysis of MCODE genesMMP8LTFORM2FOLR3TCN1
Genes (32): ADGRG5, BACE2, CCNJL, CDC45, CENPV, DNAAF11, ETV5, FRAT1, GAS7, GBP5, HECW2, IGLL5, IL33R, KIF3C, KLK1, MFN2, MGAT3, MS4A2, OASL, OSBPL1A, PHF24, PXYLP1, RAB44, RHEX, SCN9A, SLC38A11, TP53I11, TPPP3, TPST1, TROAP, USP18, XCL1

Column: JCLA-35-e24065.nxml--Unnamed_6
Caption: the FOLR3 target is Pemetrexed. The drug targeting the TCN1 target is Cyanocobalamin (Table **4**)  Drug‐gene interaction analysis of MCODE genesMMP8LTFORM2FOLR3TCN1
Genes (31): BUB1B, CDC20, CDKN3, CHI3L1, CHPF, CNTNAP3, CPM, CSF3, ELAPOR1, EPSTI1, FN1, GARIN1A, GIPR, HES4, KIF11, KNDC1, MGAM, MZB1, PARP14, PCBP3, PHC2, PKMYT1, PLD4, PTGES, RAB36, SCNN1D, SEPTIN10, SORT1, TSPAN2, VSTM1, ZMAT4

Column: JCLA-35-e24065.nxml--Unnamed_7
Caption: the FOLR3 target is Pemetrexed. The drug targeting the TCN1 target is Cyanocobalamin (Table **4**)  Drug‐gene interaction analysis of MCODE genesMMP8LTFORM2FOLR3TCN1
Genes (28): ACSM3, CATSPERG, CCDC30, CD177, CDT1, CEACAM4, CLEC12B, CYBRD1, DDX60, DHCR24, EFHC2, EPN2, FLT3, IL1R1, NLRP12, NRG1, ORC1, PIK3R6, PPP1R17, PRUNE2, RASGEF1A, SERPING1, SLC37A3, SLPI, SULT1B1, UHRF1, ZFP1, ZNF823

Column: JCLA-35-e24065.nxml--Unnamed_8
Caption: the FOLR3 target is Pemetrexed. The drug targeting the TCN1 target is Cyanocobalamin (Table **4**)  Drug‐gene interaction analysis of MCODE genesMMP8LTFORM2FOLR3TCN1
Genes (38): ABHD6, ACOT11, AGRN, ALDH8A1, ATP2A1, ATP9A, C4A, CALCRL, CD300LD, CLEC10A, CNR2, ECHDC3, HRK, IFIT5, IRAG1, ITM2C, JCHAIN, KATNBL1, LASP1NB, LGALSL, LTC4S, MKNK1, NBPF1, NEDD4, NEURL1, NQO2, ORM1, PADI4, PLK1, PSEN2, PTPRS, TCL1A, TCN1, TPX2, TXNDC5, UBE2L6, WASF1, ZNF287

Column: JCLA-35-e24065.nxml--Unnamed_9
Caption: the FOLR3 target is Pemetrexed. The drug targeting the TCN1 target is Cyanocobalamin (Table **4**)  Drug‐gene interaction analysis of MCODE genesMMP8LTFORM2FOLR3TCN1
Genes (29): AMPD3, ANLN, APMAP, ATP2C2, B3GNT8, BCAR3, CD163, CD36, CD38, CDC42BPG, CEACAM6, CIT, GALNT6, GOLM1, HJURP, IRS2, KIF27, MACIR, PCDH1, PFKFB2, SDHAF3, SLC7A8, TMIGD3, TOP2A, TSC22D3, UBE2C, ZIK1, ZNF66, ZWINT

Column: JCLA-35-e24065.nxml--Search_term; JCLA-35-e24065.nxml--Match_term
Caption: the FOLR3 target is Pemetrexed. The drug targeting the TCN1 target is Cyanocobalamin (Table **4**)  Drug‐gene interaction analysis of MCODE genesMMP8LTFORM2FOLR3TCN1
Genes (5): FOLR3, LTF, MMP8, ORM2, TCN1
